Paper: PMC11447168
Gene lists read by software from the paper's tables and supplementary files (Rummagene). Names were converted to human gene symbols, whatever the organism studied; row order is not kept.

Column: 262_2024_3841_MOESM4_ESM.xlsx-Table_S1-Unnamed_1
Genes (14): BLM PIK3CA HLTF SMARCA4 APLF FGF19 APEX1 BIVM-ERCC5 APC ATM CENPS AEN CCNE1 EXO1

Column: 262_2024_3841_MOESM4_ESM.xlsx-Table_S1-Unnamed_2
Genes (14): SMARCA2 PTEN AXIN1 CCNH BRCA1 APTX FGFR1 APLF HMGB1 BLM POLH CCND1 ATM ATR

Column: 262_2024_3841_MOESM4_ESM.xlsx-Table_S1-Unnamed_3
Genes (13): MTOR APTX CDK7 AXIN2 LIG1 SMARCB1 BRCA2 DCLRE1C BRCA1 FGFR2 POLI CCND2 ATR

Column: 262_2024_3841_MOESM4_ESM.xlsx-Table_S1-Unnamed_4
Genes (13): ATRIP CCNO CUL3 FGFR3 CCND3 DMC1 POLK FBXW7 BRCA2 DNTT SMARCC1 MLH1 CSNK1A1

Column: 262_2024_3841_MOESM4_ESM.xlsx-Table_S1-Unnamed_5
Genes (14): BRIP1 LIG4 FEN1 EME1 FGF4 SMARCC2 STK11 CHEK1 CTNNA1 CDC73 PALB2 POLN CUL4A MLH3

Column: 262_2024_3841_MOESM4_ESM.xlsx-Table_S1-Unnamed_6
Genes (14): TSC1 CUL5 ARID1A HMGB1 BRIP1 CDKN2A FGF3 CTNNB1 FAAP100 RAD18 MSH2 EME2 CHEK2 MRE11

Column: 262_2024_3841_MOESM4_ESM.xlsx-Table_S1-Unnamed_7
Genes (14): TSC2 ARID1B FAAP24 BARD1 CDKN2B MSH3 DDB1 FGFR4 HUS1 GSK3B NHEJ1 GEN1 LIG1 REV1

Column: 262_2024_3841_MOESM4_ESM.xlsx-Table_S1-Unnamed_8
Genes (14): MSH4 FAN1 DDB2 HFM1 CDK4 REV3L POLB FGF6 LIG3 CHEK1 HUS1B AKT1 ARID2 LRP1

Column: 262_2024_3841_MOESM4_ESM.xlsx-Table_S1-Unnamed_9
Genes (14): FGF12 MRE11 PEDS1 MSH5 MBD4 PER1 ERCC1 PBRM1 POLL LRP1B FANCA CDK6 CHEK2 AKT2

Column: 262_2024_3841_MOESM4_ESM.xlsx-Table_S1-Unnamed_10
Genes (14): FGF14 MSH6 POLM FANCC PER2 PIK3C2B MUS81 BRD7 MRE11 LRP2 UBE2B ERCC2 MPG CDKN1A

Column: 262_2024_3841_MOESM4_ESM.xlsx-Table_S1-Unnamed_11
Genes (14): MUTYH PER3 BRD9 ERCC3 FGF23 UBE2N FANCD2 PCNA FANCA PIK3CB CDKN1B SMAD2 PRKDC NBN

Column: 262_2024_3841_MOESM4_ESM.xlsx-Table_S1-Unnamed_12
Genes (12): UBE2V1 RAD50 RAD1 PIK3CD PPP4C PMS1 ERCC4 FANCE FANCD2 CDK12 NEIL1 SMAD3

Column: 262_2024_3841_MOESM4_ESM.xlsx-Table_S1-Unnamed_13
Genes (13): PIK3CG XRCC4 DPF1 SMAD4 NEIL2 PPP4R1 CDK8 RAD51 ERCC6 FANCF UBE2V2 RAD17 PMS2

Column: 262_2024_3841_MOESM4_ESM.xlsx-Table_S1-Unnamed_14
Genes (11): PIK3R1 CHEK1 BAP1 RAD9A NEIL3 XRCC5 PPP4R2 POLD1 DPF2 ERCC8 FANCG

Column: 262_2024_3841_MOESM4_ESM.xlsx-Table_S1-Unnamed_15
Genes (11): POLD2 CHEK2 DPF3 GTF2H1 NTHL1 RAD9B FANCI PPP4R4 BLM XRCC6 PIK3R2

Column: 262_2024_3841_MOESM4_ESM.xlsx-Table_S1-Unnamed_16
Genes (10): GTF2H3 POLD3 RAD50 FANCL PREX2 FANCE OGG1 RFC2 MDM2 SMARCE1

Column: 262_2024_3841_MOESM4_ESM.xlsx-Table_S1-Unnamed_17
Genes (10): POLD4 SMARCD1 PRKACA GTF2H4 FANCC RAD51 MDM4 FANCM RFC3 PARP1

Column: 262_2024_3841_MOESM4_ESM.xlsx-Table_S1-Unnamed_18
Genes (10): PRKAR1A SMARCD2 PARP2 GTF2H5 FANCF RFC1 PRKDC HES1 RFC4 RAD51B

Column: 262_2024_3841_MOESM4_ESM.xlsx-Table_S1-Unnamed_19
Genes (10): RICTOR SMARCD3 RFC5 PARP3 RFC2 RAD51C LIG1 FANCG TP53 PALB2

Column: 262_2024_3841_MOESM4_ESM.xlsx-Table_S1-Unnamed_20
Genes (9): RAD51D RAD51 RB1 PARP4 FANCL MMS19 RFC3 TIMELESS BCL7A

Column: 262_2024_3841_MOESM4_ESM.xlsx-Table_S1-Unnamed_21
Genes (9): WEE1 TIPIN PCNA MNAT1 BCL7B FANCM RFC4 RAD52 RAD51C

Column: 262_2024_3841_MOESM4_ESM.xlsx-Table_S1-Unnamed_22
Genes (9): RFC5 RAD50 RMI1 TP53 PNKP POLR2A WEE2 BCL7C RAD54B

Column: 262_2024_3841_MOESM4_ESM.xlsx-Table_S1-Unnamed_23
Genes (7): RAD54L ACTL6A POLR2B RAD51B RMI2 RPA1 POLB

Column: 262_2024_3841_MOESM4_ESM.xlsx-Table_S1-Unnamed_24
Genes (7): ACTL6B RPA2 RAD51D CENPX POLD1 POLR2C RAD54L2

Column: 262_2024_3841_MOESM4_ESM.xlsx-Table_S1-Unnamed_25
Genes (7): POLD2 POLR2D SS18 RDM1 RPA3 RAD52 TELO2

Column: 262_2024_3841_MOESM4_ESM.xlsx-Table_S1-Unnamed_26
Genes (6): POLD3 TOP3A RAD54B POLR2E RECQL ATRX

Column: 262_2024_3841_MOESM4_ESM.xlsx-Table_S1-Unnamed_27
Genes (5): POLR2F RECQL4 RAD54L TOP3B POLD4

Column: 262_2024_3841_MOESM4_ESM.xlsx-Table_S1-Unnamed_28
Genes (5): UBE2T POLE RECQL RECQL5 POLR2G

Column: 262_2024_3841_MOESM4_ESM.xlsx-Table_S1-Unnamed_29
Genes (5): USP1 POLE2 RMI1 XRCC2 POLR2H

Column: 262_2024_3841_MOESM4_ESM.xlsx-Table_S1-Unnamed_30
Genes (5): XRCC3 RMI2 POLR2I POLE3 WDR48
